Source: Rummagene, which extracts columns of genes from supplementary tables. Genes are given as human symbols even where the study used another organism, and not in the table's order.

Genes (17): ACER1 BATF2 BOD1L1 C1QC CCL22 CFAP44 COQ10A COX8C DSCAML1 GPC6 GPI HPGD ICOSLG KICS2 LRG1 PCDHA2 PDE7B
Column: fgene-13-884762.nxml--Gene
Caption: 10 overexpressed and suppressed DEGs between cluster 3 and cluster 4 were exhibited in **Table 4**  The top 10 upregulated and downregulated DEGs between cluster 3 and cluster 4PDE7BN4BP2L2-IT2COX8CBATF2HPGDBOD1L1LRG1ICOSLGCCL22GPIACER1C12orf66DSCAML1FAHD2CPCFAP44GPC6COQ10ALINC01127C1QCPCDHA2

Paper: PMC9412106
